Paper: PMC13586193
Source: Rummagene, which extracts columns of genes from supplementary tables. Genes are given as human symbols even where the study used another organism, and not in the table's order.

Column: 41467_2026_77659_MOESM3_ESM.pdf-2-M3R
Genes (5): CHRM4 HRH1 HRH2 HRH3 HRH4
